Paper: PMC8166873
Gene lists read by software from the paper's tables and supplementary files (Rummagene). Names were converted to human gene symbols, whatever the organism studied; row order is not kept.

Column: 41423_2021_657_MOESM1_ESM.docx-0-Gene_symbol
Caption: Materials and Methods
Genes (5): GAPDH, IRF3, IRF7, MYD88, NFKB1
